Paper: PMC11024264
Source: Rummagene, which extracts columns of genes from supplementary tables. Genes are given as human symbols even where the study used another organism, and not in the table's order.

Column: Table_5.docx-0-Primer_sequence5_-3
Genes (5): ATP5PF, F2, F3, F5, F7
